Paper: PMC10901609
Source: Rummagene, which extracts columns of genes from supplementary tables. Genes are given as human symbols even where the study used another organism, and not in the table's order.

Column: ftae002.nxml-Table_1-Possible_interactive_host_protein
Genes (20): ANO6, CUL2, DDX10, DDX21, EIF4H, EXOSC3, HDAC2, IDE, IMPDH2, MRPS27, PSMD8, PTGES2, RAB10, RAP1GDS1, RIPK1, SNIP1, SUN2, TCF12, TRIM59, UPF1
